Gene lists read by software from the paper's tables and supplementary files (Rummagene). Names were converted to human gene symbols, whatever the organism studied; row order is not kept.

Genes (106): RHBDF2 CDK4 ALK FH RNASEL FANCC BMPR1A PTEN MET PRKAR1A BUB1 FLCN FANCB ERCC2 GATA2 BUB3 DDB2 NSD1 CDKN2A RAD50 MSH3 MEN1 PRSS1 CDKN1B KIF1B EPCAM MRE11 EXT1 NF1 MSH6 RUNX1 PHOX2B STK11 MLH1 SDHD SRD5A2 RB1 PMS2 DICER1 BRCA2 NF2 FANCI AIP SMAD4 MSH2 FANCG BRCA1 BRIP1 TSC1 CEBPA MAX TSC2 MITF SDHA CYLD FANCD2 ELAC2 EGFR TMEM127 SDHAF2 SUFU PMS1 TP53 FANCM DIS3L2 SDHB XPA FANCL PALLD PALB2 MUTYH SETD2 AXIN2 PTCH1 SDHC ERCC5 NBN ATM FANCE WT1 FANCF SMARCB1 NTRK1 KIT ERCC4 CHEK2 ERCC3 BARD1 PDGFRA MLH3 HNF1A APC BUB1B FANCA VHL RAD51C BLM EXT2 RET CDH1 SLX4 BAP1 RAD51D XPC CDC73 HOXB13
Column: mmc3.xlsx-Table_S1-Supplemenary_Table_S1_List_of_106_cancer-related_genes

Genes (46): MSH2 MSH6 HOXB13 MRE11 RUNX1 EGFR BARD1 NTRK1 PMS2 FANCM NBN ERCC5 RAD50 ATM BRIP1 ELAC2 SDHA XPC RNASEL CDK4 BRCA2 FANCA BUB1 FANCI MUTYH MSH3 APC ERCC3 BLM CHEK2 PMS1 CDKN2A SRD5A2 TP53 XPA DICER1 BRCA1 RAD51D EXT2 PALB2 FANCE SLX4 MITF FANCC ERCC2 PTEN
Column: mmc3.xlsx-Table_S2-Unnamed_1

Paper: PMC12329592
